Paper: PMC3466350
Gene lists read by software from the paper's tables and supplementary files (Rummagene). Names were converted to human gene symbols, whatever the organism studied; row order is not kept.

Column: v1.xml-Table_1-Mechanismofmodification
Genes (5): EGLN3, FGFR1, KAT2B, PIAS3, ROS1
